Paper: PMC11965117
Source: Rummagene, which extracts columns of genes from supplementary tables. Genes are given as human symbols even where the study used another organism, and not in the table's order.

Column: fimmu-16-1526368.nxml-Table_1-Subfamily
Genes (20): ELF2, ELF3, ELF4, ELF5, ELK3, ELK4, ERF, ERG, ETS2, ETV4, ETV5, ETV6, ETV7, FEV, FLI1, HNF4A, NCBP3, SPDEF, SPIB, SPTBN1
